Paper: PMC9433727
Source: Rummagene, which extracts columns of genes from supplementary tables. Genes are given as human symbols even where the study used another organism, and not in the table's order.

Column: supplemental_data_r3_final_ddac048.docx-1-Gene
Caption: ages of 36 and 72 years with a peak at the age of 43 (**Supplementary Material, Fig. S1**)  Click here for additional data file
Genes (36): ACP1, ADAM11, AGPS, AKAP6, BMP3, BMP4, BRWD1, CADM2, CNTNAP5, DLG2, DSCAML1, GJD2, GPR25, KCNA4, KCNMA1, KCNQ5, LAMA2, LRRC4C, NEGR1, OCA2, PBX1, PRSS56, RDH5, SIX3, SLC14A2, ST3GAL4, TBC1D5, TENM3, TMEM161B, TOX, TRIB2, TSPAN10, XPO6, ZEB2, ZKSCAN8, ZMAT4

Column: supplemental_data_r3_final_ddac048.docx-3-Probe_ID; supplemental_data_r3_final_ddac048.docx-3-Gene
Caption: ages of 36 and 72 years with a peak at the age of 43 (**Supplementary Material, Fig. S1**)  Click here for additional data file
Genes (9): BRWD1, BTN2A1, EIF4E2, NPIPB7, PRSS56, SULT1A1, SULT1A2, ZKSCAN3, ZSCAN31
